Gene lists read by software from the paper's tables and supplementary files (Rummagene). Names were converted to human gene symbols, whatever the organism studied; row order is not kept.

Genes (5): NHERF1, PDGFRB, PHLPP1, PHLPP2, PTEN
Column: nihms304401.nxml--NHERF1_ligand
Caption: 2005, have PDZ-motifs that conform to the consensus motif for binding NHERF1 PDZ domains (**Table 1**)  PHLPP1/2 contain consensus PDZ-motifs for binding NHERF1 PDZ domainsPHLPP1PDGFRPHLPP2β-cateninPTENNHERF1

Paper: PMC3208076
